Paper: PMC9358224
Gene lists read by software from the paper's tables and supplementary files (Rummagene). Names were converted to human gene symbols, whatever the organism studied; row order is not kept.

Column: DataSheet1.docx-1-mRNA
Caption: Click here for additional data file
Genes (11): AMACR, BMP5, C7, CXCL13, NELL2, NRK, OR51E2, PTGS1, SLC14A1, SMR3B, SMTNL2

Column: DataSheet1.docx-3-Hub_genes
Caption: Click here for additional data file
Genes (14): CAV1, COL6A1, COL6A2, COL6A3, DCN, FBN1, FLNA, FLNC, IGF1, LUM, MYH11, SPARC, THBS1, VCL

Column: DataSheet1.docx-3-Hub_genes_1
Caption: Click here for additional data file
Genes (14): A2M, ACTG2, CSRP1, EPCAM, FBLN1, ITGA5, ITGB8, MYLK, PRKCA, TGFB2, TGFB3, TIMP3, TPM1, TPM2
